Paper: PMC10176307
Gene lists read by software from the paper's tables and supplementary files (Rummagene). Names were converted to human gene symbols, whatever the organism studied; row order is not kept.

Column: 12967_2023_4174_MOESM3_ESM.xlsx-Survivors_vs_Non-Survivors_Day1-Unnamed_0; 12967_2023_4174_MOESM2_ESM.xlsx-Day3_vs_Day1-Unnamed_0; 12967_2023_4174_MOESM1_ESM.xlsx-Day1_vs_Controls-Unnamed_0; 12967_2023_4174_MOESM4_ESM.xlsx-Non-survivor_vs_Survivors_Day3-Unnamed_0
Caption: On day 1, only 5 proteins were differentially expressed between both groups (Additional file **3**)  Additional file 3. Differentially expressed proteins survivors vs. non-survivors day 1
Genes (347): A1BG, A2M, ABI3BP, ACTBL2, ADAMTSL2, ADIPOQ, ADM, AFM, AGT, AHSG, ALB, ALDOA, ALDOB, ALPK3, AMBP, ANG, ANKRD30B, ANPEP, APCS, APOA2, APOA4, APOB, APOC2, APOC3, APOD, APOE, APOF, APOH, APOL1, APOM, APP, ARHGAP39, ARID2, ATRN, ATRNL1, AZGP1, B2M, BBX, BCHE, BPGM, BTD, C1QA, C1QB, C1QC, C1R, C1RL, C1S, C2, C3, C4A, C4BPA, C4BPB, C4B_2, C5, C6, C7, C8A, C8B, C8G, C9, CA1, CA2, CALR, CAT, CCDC138, CCN2, CD14, CD163, CD44, CD59, CD5L, CD93, CDH1, CDH13, CDH5, CDHR5, CFB, CFD, CFH, CFHR1, CFHR2, CFHR5, CFI, CFP, CHGA, CHI3L1, CHL1, CKM, CLEC3B, CLU, CNDP1, CNTN1, COL18A1, COL1A1, COL6A3, COLEC10, COLEC11, COMP, CP, CPB2, CPN1, CPN2, CRISP3, CRP, CRTAC1, CST3, CST6, CTBS, CTSB, CTSD, CTSS, CTSZ, DAG1, DBH, DCD, DEFB112, DNAH5, DNAH9, DNAJA1, DOCK7, DPP4, DSG2, DYTN, ECM1, ECPAS, EFEMP1, EFNB2, EIF3G, ENO1, ENPP2, F10, F11, F12, F13A1, F13B, F2, F5, F7, F8, F9, FAH, FAM3C, FBLN1, FBN1, FCGBP, FCGR3B, FCN3, FETUB, FGA, FGB, FGG, FKBP1A, FN1, FSTL1, GC, GEMIN2, GGH, GLIPR2, GOLM1, GOT1, GPI, GPLD1, GPX3, GSN, GULP1, H6PD, HABP2, HBA2, HEG1, HGFAC, HP, HPX, HRG, HRNR, HSP90B1, HSPA5, HSPG2, HYI, ICAM1, ICAM2, IGF1, IGF2, IGFALS, IGFBP1, IGFBP2, IGFBP3, IGFBP4, IGFBP6, IGFBP7, IL1RAP, IMMT, IRAG1, ISLR, ITIH1, ITIH2, ITIH3, ITIH4, JCHAIN, KLKB1, KNG1, KRT1, KRT10, KRT14, KRT2, KRT5, KRT9, LAMA2, LAMC1, LAMP1, LBP, LCMT2, LCP1, LDHA, LDHB, LGALS3BP, LGMN, LILRA3, LMNB1, LPA, LRG1, LRP1, LRRC53, LRRC63, LSAMP, LTA4H, LTBR, LTF, LUM, LYZ, MAN1A1, MASP1, MASP2, MBL2, MCAM, MCL1, MDH1, MINPP1, MMP2, MMP9, MMRN1, MMRN2, MPO, MST1, NCAM1, NID1, NKPD1, NRP1, NUCB1, OAF, OGN, OIT3, OLFML3, OR10T2, PCOLCE, PCYOX1, PDIA3, PEBP4, PEPD, PFN1, PGLYRP1, PGLYRP2, PI16, PKD1L2, PKM, PLA2G7, PLG, PLXDC2, PMFBP1, PNKP, PON1, PPBP, PRDX2, PRG4, PROC, PROS1, PROZ, PRSS1, PSMA1, PSMA6, PSMA7, PTGDS, PTPRJ, PTPRS, PVR, PZP, QSOX1, RARRES2, RBP4, RNASE1, RNASE4, RNF123, RUVBL2, S100A8, S100A9, SAA4, SCML4, SELENOP, SEMA4B, SERPINA1, SERPINA10, SERPINA3, SERPINA4, SERPINA5, SERPINA6, SERPINA7, SERPINC1, SERPIND1, SERPINF1, SERPINF2, SERPING1, SGSM2, SHBG, SLPI, SPARC, SPARCL1, SPINK5, SRGN, SYNE3, SYNRG, TALDO1, TCOF1, TET3, TF, TGFBI, TGFBR3, TGOLN2, THBS1, THBS4, TIMP1, TIMP2, TKT, TLN1, TMPRSS6, TNC, TNXB, TPI1, TTN, TUT4, TXN, VASN, VCAM1, VCL, VNN1, VTN, VWF, XPO6, ZNF217

Column: 12967_2023_4174_MOESM5_ESM.docx-0-Gene_Name
Caption: protein expression in the serum proteomes of non-survivors and survivors. On day 1, only **5**  Additional file 5: Table S5. Differentially expressed proteins between survivors and non-survivors on day 3 of VA-ECMO therapy. Only proteins that showed significantly different regulation are shown. Examples of their function are provided with references
Genes (48): ADM, APOC2, APOF, APOM, C3, CAT, CFD, CLU, COL18A1, CRTAC1, CTSD, DNAJA1, ENO1, F9, FBN1, FETUB, FKBP1A, FSTL1, GGH, GPI, GPLD1, HP, HRG, IGFBP2, IMMT, KLKB1, LDHA, LDHB, LGMN, LMNB1, MASP1, MCL1, NUCB1, OR10T2, PLA2G7, PMFBP1, PNKP, PROC, PVR, SEMA4B, SERPINA10, SERPINA4, SGSM2, TALDO1, TF, TKT, TTN, TXN
